Paper: PMC9961056
Source: Rummagene, which extracts columns of genes from supplementary tables. Genes are given as human symbols even where the study used another organism, and not in the table's order.

Column: ijms-24-03730.nxml--OMIM
Caption: heterogenous disorders with highly variable clinical phenotypes that require specific treatment for specific pathomechanisms (**Table 1**)  Electrophysiological features and therapies of congenital myasthenic syndromesAmifampridineCMS2CCMS3CCMS4CCMS11CMS1ACMS2ACMS3ACMS4ACMS1BCMS2BCMS3BCMS4BCMS5CMS19CMS16CMS8CMS9CMS17CMS10CMS6CMS21CMS20CMS22CMS7ACMS7BCMS18CMS25CMS12CMS13CMS14CMS15CMS24CMS23
Genes (23): AGRN, ALG14, ALG2, CHAT, CHRNB1, CHRND, CHRNE, COL13A1, COLQ, DOK7, DPAGT1, GFPT1, LRP4, MUSK, MYO9A, PREPL, RAPSN, SCN4A, SLC18A3, SLC25A1, SLC5A7, SNAP25, VAMP1
